Paper: PMC4636226 (part 6 of 18)
Source: Rummagene, which extracts columns of genes from supplementary tables. Genes are given as human symbols even where the study used another organism, and not in the table's order.

Column: pone.0141171.s005.xls-results_0_01_AB_ENSG-CONvC
Caption: This file includes count-based expression data (matrix_counts) and the comparison matrix inputs for DESeq analysis and an overview of the results.(XLS)  Click here for additional data file
Genes (959): AAR2, ABCA7, ABCF3, ABI3, ABRACL, ABTB1, ACADM, ACAP3, ACIN1, ACSL5, ACTR2, ACTR3, ADA, ADAM19, ADISSP, ADNP2, ADPRS, AFF4, AHCTF1, AHCY, AIDA, AK2, AKAP8, AKAP8L, ALDH18A1, ALDH9A1, ALOX5AP, ANAPC2, ANKHD1, ANKRD11, ANKRD12, ANKRD13D, ANO9, ANXA4, ANXA5, AP1G1, AP5Z1, APOBEC3C, APOBEC3G, APPL2, ARF3, ARFGAP1, ARGLU1, ARHGEF1, ARHGEF18, ARHGEF7, ARID1B, ARID4B, ARID5A, ARIH1, ARL6IP5, ARL6IP6, ARLN, ARPC3, ARRDC2, ASB8, ASCC1, ASXL1, ATF7IP2, ATG16L1, ATG16L2, ATG4D, ATG9A, ATOSA, ATP2A2, ATP2B1, ATP5MC2, ATP5MK, ATP5PB, ATP6AP2, ATP6V0E1, ATP6V1D, ATPAF1, ATXN1L, ATXN7, B4GALT1, BAG3, BAK1, BANF1, BCL2, BCL2L1, BCL3, BCL9L, BICDL1, BICRA, BMAL1, BNIP3L, BRD1, BRD4, BRD9, BRK1, BRWD1, BSDC1, BST2, BTG2, C16orf54, C19orf12, C1QBP, C1orf162, C1orf174, C1orf52, CACTIN, CALR, CANX, CAPG, CARD16, CARD19, CARMIL2, CASP1, CASP4, CAT, CBFB, CBX4, CCAR1, CCDC57, CCDC59, CCDC88C, CCM2, CCNB1IP1, CCNL1, CCNL2, CCNT1, CCNT2, CCR4, CCR7, CCT5, CCT7, CD28, CD320, CD48, CD5, CD53, CD6, CD79B, CD8B, CDK10, CDK12, CDK16, CDK5RAP1, CDK6, CDK9, CDR2, CELF1, CERS2, CFAP410, CFD, CFL1, CHCHD3, CHD1, CHD2, CHMP4A, CHMP5, CHP1, CIAO2A, CIC, CIRBP, CIRSR, CIZ1, CKAP4, CKS1B, CLASRP, CLCN7, CLIC3, CLIP1, CLK1, CLK3, CLK4, CLN3, CLP1, CMPK2, CMSS1, CNIH1, CNST, CNTRL, COG1, COMMD8, COQ8A, CORO7, COX5A, COX7A2L, CREBBP, CREBRF, CREBZF, CRNKL1, CRTC2, CRY2, CSGALNACT2, CSNK1D, CTC1, CTLA4, CTSC, CTSS, CUEDC2, CUL5, CX3CR1, CXCR3, CYB561A3, CYB5A, CYFIP2, CYTH1, DACT1, DAD1, DARS1, DBF4, DCAF15, DCAF16, DCK, DCTN4, DCTN6, DCTPP1, DDIT3, DDX17, DDX24, DDX39A, DDX47, DDX56, DDX6, DDX60, DENND4B, DGKA, DHRS3, DHRS7, DHX30, DHX36, DHX8, DIABLO, DIS3, DIS3L2, DMAC1, DMAP1, DMTF1, DNAJB1, DNAJC10, DNASE2, DPH1, DPP4, DPY30, DTX3L, DUS3L, DYNC1LI2, DYNLL1, DYNLT1, EAF2, ECH1, ECHDC2, EGLN2, EHBP1L1, EIF1, EIF1AD, EIF1B, EIF2AK3, EIF2S2, EIF3I, EIF4A1, EIF4EBP2, EIF5, ELF2, ELOA, EML4, ENO3, EPSTI1, ERCC3, ERCC5, ERP44, ERVK3-1, ETF1, EXOSC2, EXOSC5, EXOSC9, EZR, FAM133B, FAM177A1, FAM193A, FAM193B, FAM76B, FASTK, FASTKD5, FBRSL1, FBXL3, FBXO11, FBXO3, FBXO33, FBXO6, FBXW7, FCER1G, FCHO1, FCHSD1, FCRL3, FGFR1OP2, FGR, FHIP2B, FKBP5, FLT3LG, FLYWCH1, FNBP4, FOXK1, FOXP1, FRAT1, FTH1, FURIN, FZR1, G3BP2, GABARAPL1, GADD45B, GALNT2, GBP1, GBP4, GCC1, GDI2, GGCT, GHITM, GIGYF2, GLB1, GMEB2, GNG5, GNPTAB, GOLGA8B, GOLT1B, GON4L, GPCPD1, GPN2, GPR132, GPR160, GPR18, GPR183, GPS2, GPX1, GRAMD1A, GRHPR, GSR, GSTO1, GTF2B, GTF3A, GTF3C5, GTF3C6, GZMA, H2BC12, HAUS1, HAUS3, HBP1, HDDC2, HERC3, HERC5, HERC6, HGS, HIF1A, HIGD1A, HIP1R, HIPK1, HIVEP1, HMGN4, HNRNPA1L2, HNRNPH1, HPRT1, HPS3, HSD17B12, HSPA13, HTATIP2, ICMT, ICOS, IER3IP1, IFI27, IFI35, IFI44, IFI44L, IFI6, IFIT1, IFIT3, IFITM1, IFITM2, IFNGR2, IFRD1, IGBP1, IKZF5, IL11RA, IL2RA, IL2RG, ILF3, IMPDH2, ING3, ING5, IP6K1, IREB2, IRF2BP2, IRF9, IRS2, ISCA1, ISG15, ISG20, IST1, ITPA, ITPKB, JMJD1C, JMJD6, JOSD1, JPT1, JUND, KANSL2, KARS1, KAT6A, KBTBD2, KCNQ1, KDM2A, KDM3A, KDM3B, KDM6A, KDM6B, KIAA2013, KIF22, KLF11, KLF2, KLF3, KLHL24, KLHL28, KLRD1, KMT2E, KMT5A, KRCC1, LAG3, LAMP3, LAMTOR2, LAT, LCP1, LEPROTL1, LFNG, LGALS3BP, LGALS9, LIMK2, LIPA, LMAN1, LMBR1L, LPAR6, LPCAT1, LRCH4, LRRC37B, LSM10, LTV1, LUC7L, LUC7L3, LY6E, LY75, LYPD3, LYPLA2, LYRM1, MADD, MAFK, MAML1, MAN2A2, MAN2C1, MAP2K1, MAP2K7, MAP3K14, MAP3K3, MAP4K4, MAPK1IP1L, MAPK8, MAPK8IP3, MAPKAPK3, MARCHF6, MBD6, MBIP, MCTS1, MDFIC, ME2, MEA1, MED13L, MED15, MED17, MED6, MEF2D, MEPCE, METTL16, METTL17, MFSD1, MGAT4A, MIB2, MICAL1, MIDEAS, MIDN, MIS12, MOAP1, MPHOSPH9, MRNIP, MRPL14, MRPL24, MRPL38, MRPL51, MRPS11, MSN, MTCH2, MTERF4, MTMR6, MX1, MXD4, MXI1, MXRA7, MYB, MYCBP, MYL12A, MYL12B, MYO15B, MYO18A, MYO9B, NAA16, NAA60, NABP2, NAXD, NBEAL2, NCOA3, NDUFA12, NDUFA8, NDUFB3, NDUFB5, NDUFB6, NDUFV2, NECAP1, NEDD8, NEMF, NFE2L2, NFKB2, NFKBIZ, NFRKB, NISCH, NLRC5, NLRP1, NMI, NOL11, NOL4L, NPC2, NPIPA1, NPIPB4, NPIPB5, NR1D1, NR1D2, NR3C1, NR4A1, NSA2, NSD2, NSRP1, NT5C3A, NUDT2, NUDT5, NUP153, NUTF2, NXF1, OAS2, OAS3, OGA, OGT, OSBP, OSER1, OSTC, OSTF1, OSTM1, P2RY10, P4HTM, PACS2, PAG1, PAM16, PAN3, PARP6, PARP9, PCGF5, PCMT1, PCNX3, PDCD10, PDCD2, PDE4D, PDP1, PELI1, PER1, PET100, PFKFB3, PGAM1, PGGHG, PGRMC2, PHB1, PHC3, PHF12, PHF21A, PHF3, PHRF1, PIEZO1, PIGG, PIK3CA, PIK3CD, PIK3R1, PIK3R5, PILRB, PIM1, PIM3, PKD1, PLA2G6, PLAAT4, PLAC8, PLCD1, PLGRKT, PLK3, PLSCR1, PMVK, PNN, PNPLA2, PNPLA8, POLR3E, POLRMT, PPA1, PPA2, PPAN, PPARD, PPIG, PPP1CA, PPP1CB, PPP1R16B, PRCP, PRDM2, PRDX1, PRDX3, PRDX4, PRDX6, PRF1, PRKCQ, PRP4K, PRPF38B, PRPF39, PRPS2, PRR13, PRR5, PRRC2C, PSMA5, PSMB10, PSMD12, PSME1, PSME2, PTAR1, PTCD3, PTEN, PTGER2, PTGER4, PTOV1, PTP4A1, PTP4A2, PTPN9, QRICH1, R3HDM2, RAB11FIP4, RAB21, RAB30, RAB8B, RABGGTB, RAC2, RAE1, RAF1, RALB, RALGDS, RANBP3, RANBP9, RANGAP1, RARA, RASGRP2, RB1CC1, RBBP6, RBM25, RBM26, RBM33, RBM34, RBM38, RBM39, RBM5, REEP5, RERE, REV1, REXO1, RFC1, RFNG, RGCC, RGS19, RHOA, RHOT1, RHOT2, RIGI, RIOK3, RNASEH2B, RNASEK, RNF125, RNF126, RNF149, RNF166, RNF19A, RNF25, RNF4, RNF44, RNMT, RORA, RPA1, RPAIN, RPS24, RPS27L, RPS6KA1, RRAGC, RRN3, RSAD2, RSF1, RSRC2, RSRP1, RTN3, S100A11, S1PR1, SAFB2, SAMD9L, SAMHD1, SAMSN1, SAP30BP, SAR1A, SART3, SBDS, SBNO2, SC5D, SCOC, SCP2, SDCBP, SDE2, SDHAF3, SDHD, SEC11A, SEC14L2, SEC24B, SECISBP2, SECISBP2L, SELENOF, SELENOK, SELENOO, SEPTIN1, SEPTIN2, SERINC1, SERINC5, SERPINB1, SETD1A, SETD1B, SETD2, SF1, SF3B1, SFI1, SFPQ, SFSWAP, SFXN1, SGSH, SGSM2, SGTB, SH3BGRL, SHISA5, SHMT2, SIK1, SIK3, SIN3B, SIRT1, SIRT7, SKA2, SLAMF6, SLC20A1, SLC25A20, SLC25A28, SLC25A36, SLC25A45, SLC2A3, SLC39A1, SLC39A8, SLC40A1, SLC50A1, SLC5A6, SLC66A3, SLC7A6, SMAD7, SMIM20, SMIM30, SMPD4, SMS, SNAPIN, SNRK, SNRNP35, SNRNP70, SNRPA1, SNRPN, SNX17, SNX3, SOCS2, SOS1, SP110, SP140, SPATS2L, SPCS2, SPEN, SPON2, SPPL2B, SPTLC2, SPTY2D1, SQOR, SREK1, SRRM1, SRRM2, SRRT, SRSF11, SRSF2, SRSF6, SRSF7, STARD3NL, STAT1, STK10, STRADA, STRADB, STRN4, SUN1, SUPT7L, SUPV3L1, TAF12, TALDO1, TAMALIN, TBC1D10A, TBCA, TCEA1, TCEAL8, TCERG1, TCF20, TCP11L2, TECPR1, TENT4B, TFDP1, TFIP11, TGIF1, TGIF2, THAP7, THOC7, THRA, THRAP3, THUMPD1, TIAM1, TIMM10B, TIMM44, TIMM8B, TIMMDC1, TLE3, TLK2, TM7SF3, TMC6, TMC8, TMED10, TMEM123, TMEM126B, TMEM138, TMEM230, TMEM245, TMEM259, TMUB2, TMX1, TNFRSF10B, TNFRSF25, TNFSF10, TNK2, TNRC18, TOE1, TOM1, TOR1A, TOR2A, TOR3A, TP53BP2, TPCN1, TPM3, TPP1, TPST2, TRABD, TRADD, TRAF1, TRAPPC14, TRAPPC3, TRAT1, TRERF1, TRIM13, TRIM22, TRIM41, TRIM69, TRMO, TRMU, TUBB4B, TUBGCP6, TUT4, TXN, TXNDC11, TXNDC12, U2AF1L4, UBA3, UBE2E1, UBE2L3, UBE2L6, UBE2V2, UBXN11, UGCG, UGP2, UHRF2, UNK, UPF1, USF1, USF2, USP16, USP18, USP3, USP36, UTRN, VAMP1, VAMP8, VAT1, VIRMA, VPS26C, VPS37B, WBP1, WDR20, WDR33, WDR43, WDR48, WDR74, WHAMM, XAB2, XAF1, XPOT, XRCC5, YJU2, YJU2B, YPEL3, YPEL5, YTHDF1, ZBED5, ZBTB10, ZBTB17, ZBTB18, ZBTB25, ZBTB7A, ZC3H12A, ZC3H12D, ZDHHC2, ZFAND1, ZFP36, ZGPAT, ZMIZ2, ZNF160, ZNF274, ZNF276, ZNF277, ZNF3, ZNF316, ZNF317, ZNF331, ZNF362, ZNF394, ZNF395, ZNF548, ZNF687, ZNF800, ZNFX1, ZSCAN18, ZSCAN25, ZXDC

Column: pone.0141171.s005.xls-results_0_01_AB_ENSG-BvC
Caption: This file includes count-based expression data (matrix_counts) and the comparison matrix inputs for DESeq analysis and an overview of the results.(XLS)  Click here for additional data file
Genes (41): ADTRP, ATP13A1, ATP2A2, BCL3, CD55, CDKN1A, CITED4, CKAP4, CSRNP1, CXCR3, GIMAP5, GNLY, GPR160, GPR183, HAUS3, IER5, JCHAIN, KLF10, LGALS1, LRRC59, MIDN, MZB1, NQO2, NR4A1, OXNAD1, PDE4B, PDIA4, PDP1, PIM3, PTGER2, PTTG1, PYHIN1, SELENOS, SIK1, SLAMF7, SMAD7, TNFSF8, TRAT1, TUBB4B, TXNDC11, TXNDC5

Column: pone.0141171.s005.xls-results_0_01_AB_ENSG-CONvLOW_f
Caption: This file includes count-based expression data (matrix_counts) and the comparison matrix inputs for DESeq analysis and an overview of the results.(XLS)  Click here for additional data file
Genes (11): ANXA4, CTSS, CX3CR1, IFI6, IFIT3, ISG15, LAMP3, LGALS3BP, OAS1, OAS3, TYMP

Column: pone.0141171.s005.xls-results_0_01_AB_ENSG-CONvLplus
Caption: This file includes count-based expression data (matrix_counts) and the comparison matrix inputs for DESeq analysis and an overview of the results.(XLS)  Click here for additional data file
Genes (60): ADGRG1, ANXA4, BCL2L1, CAPN2, CASP4, CBFB, CD320, CHMP5, CMPK2, CTSS, CYFIP2, DDX60, DTX3L, ENO1, EPSTI1, FASN, FCGR3A, FGR, GPR18, GZMB, HERC6, IFI27, IFI6, IFIH1, IFIT1, IFIT3, IFITM1, ISG15, LAMP3, LGALS3BP, LGALS9, LY6E, MAPKAPK3, MDFIC, MX1, MYL12A, NT5C3A, OAS1, OAS3, PARP9, PLK3, PLSCR1, PRF1, PSME2, RGCC, RSAD2, SAMD9L, SERPINB1, SERPINB6, SPATS2L, SPON2, STAT1, STRADB, TFDP1, TMEM126B, TYMP, UBE2L6, USP18, XAF1, XPOT

Column: pone.0141171.s005.xls-results_0_01_AB_ENSG-DSabNEGvPOS
Caption: This file includes count-based expression data (matrix_counts) and the comparison matrix inputs for DESeq analysis and an overview of the results.(XLS)  Click here for additional data file
Genes (35): ATXN7, BCL11B, BROX, BST2, CCNT1, CCNT2, CDK2AP2, DCAF16, FBXO6, FOXP1, IFI35, IFI6, IL6ST, ISG15, LAMP3, LAP3, MAPK8, MIDEAS, NECAP1, NOL4L, PCK2, PRDX4, REST, RNF181, RSF1, SP140, SPCS2, STAT1, TCP11L2, TTC32, UBE2L6, ZFX, ZNF101, ZNF217, ZNF507

Column: pone.0141171.s005.xls-results_0_01_AB_ENSG-DSabCONvNEG
Caption: This file includes count-based expression data (matrix_counts) and the comparison matrix inputs for DESeq analysis and an overview of the results.(XLS)  Click here for additional data file
Genes (27): ANXA4, ANXA5, ARHGEF18, ATG9A, BCL2L1, CANX, CBFB, CD320, CDK16, CTSC, CTSS, CX3CR1, FASN, FCER1G, FCGR3A, FGR, LAG3, LCP1, MAPKAPK3, NT5C3A, OAS3, PDCD10, PSME2, RGCC, SERPINB6, TBC1D10A, XAB2

Column: pone.0141171.s005.xls-results_0_01_AB_ENSG-DSabCONvPOS
Caption: This file includes count-based expression data (matrix_counts) and the comparison matrix inputs for DESeq analysis and an overview of the results.(XLS)  Click here for additional data file
Genes (487): ABCF3, ABCG1, ACAA2, ACSL5, ADA, ADGRG1, AK2, ANO9, ANXA2, ANXA4, ANXA5, AOAH, APOBEC3C, APOBEC3G, APOL1, ARHGEF18, ARHGEF7, ARID5A, ARIH1, ARL6IP6, ARRDC2, ASB8, ATG16L1, ATG9A, ATP2B1, ATP5F1C, ATP5MK, ATPAF1, ATXN7, AZI2, B4GALT1, BACH2, BAG1, BATF, BCL2L1, BCL9L, BLVRA, BNIP3L, BRD1, BST2, C16orf54, CALR, CAMK2D, CANX, CAPN2, CARD16, CASP1, CASP4, CBFB, CCDC71, CCNT1, CCR4, CCR7, CD28, CD320, CD38, CD5, CDK16, CDKN1B, CELF2, CEMIP2, CENPT, CFL1, CHD1, CHERP, CHMP5, CHST12, CIAO2A, CKS1B, CLIC3, CMPK2, CNOT6L, COP1, COQ8A, COX5A, CREB3, CREM, CRLF3, CRNKL1, CRY2, CSNK1D, CTSC, CTSS, CUEDC2, CUL3, CX3CR1, CYP4V2, CYTH1, DCTN4, DCTN6, DCTPP1, DDX6, DDX60, DENR, DGCR2, DHRS3, DHX8, DIP2A, DNASE2, DRAP1, DTX3L, DYNLL1, DYNLRB1, EAF2, ECH1, EEIG1, EIF2AK2, EIF2AK3, ENO1, ENTPD4, EPSTI1, ERP44, ETFA, EZR, FAM168B, FAM177A1, FAM193B, FASN, FBRSL1, FBXL3, FBXL8, FBXO34, FBXO6, FCER1G, FCHSD1, FCRL3, FDFT1, FGR, FIBP, FKBP3, FLYWCH1, FOXK1, FTH1, FURIN, FZR1, G3BP2, GABARAPL1, GALM, GBP1, GBP4, GET3, GGCT, GLRX3, GMEB2, GOLGA8B, GOSR1, GPCPD1, GPR132, GPR18, GRAMD1A, GRAP2, GRWD1, GSPT1, GTF3C2, GTF3C6, GZMA, GZMB, H2BC12, HACD4, HAUS1, HCLS1, HDDC2, HELZ2, HERC3, HERC5, HERC6, HIF1A, HIGD1A, HIKESHI, HIP1R, HM13, HMGN4, HNRNPA3, HPRT1, HPS3, HSPA9, HTATIP2, ICMT, IDH2, IDI1, IER3IP1, IFI27, IFI35, IFI44, IFI44L, IFI6, IFIH1, IFIT1, IFIT3, IFITM1, IFITM2, IFNGR1, IL11RA, IL16, IL17RA, IL2RG, IP6K1, IREB2, IRF7, ISG15, ISG20, IST1, ITGB7, ITPA, ITPKB, JMJD1C, JPT1, KARS1, KAT5, KCTD5, KDM6B, KIAA2013, KLF6, KLHDC2, KLHL24, LAG3, LAMP3, LAMTOR2, LAP3, LAT, LCP1, LEPROTL1, LGALS3BP, LGALS9, LIMK2, LMAN1, LMF2, LY6E, LYPD3, LYRM1, MAFK, MAML1, MAP3K3, MAPK8, MAPKAPK3, MBD5, MCTS1, ME2, MED13L, MEPCE, METRNL, METTL16, MGAT5, MIDEAS, MPP7, MRPL24, MRPS11, MT1F, MT2A, MTMR6, MX1, MX2, MYB, MYD88, MYL12A, MYO15B, NABP2, NCOA5, NDUFB10, NDUFB5, NELFA, NFE2L2, NFRKB, NLRP1, NMI, NPDC1, NRDC, NT5C3A, NUDT5, NUP54, NUTF2, OAS1, OAS2, OAS3, OASL, OSBP, OSTF1, P4HTM, PAICS, PARP9, PCK2, PDCD10, PDCD2, PDCD4, PDCD5, PDE4B, PDE4D, PDE6D, PDIA6, PFKFB3, PFN1, PGAM1, PGGHG, PHB1, PHF11, PHF12, PHRF1, PIK3CA, PIK3CD, PIK3IP1, PIK3R1, PIP4P1, PITPNA, PLAAT4, PLEKHA2, PLGRKT, PLK3, PLSCR1, PMVK, PNPLA2, PNPLA8, POLR3E, PPM1A, PPM1B, PPP1CA, PPP1CB, PPP1CC, PRDX1, PRDX4, PRF1, PRPS2, PRR13, PRR5L, PRTN3, PSMA5, PSMC5, PSMD14, PSME1, PSME2, PTGER2, PTP4A2, PTPN18, PTPN9, PYCARD, RAB11FIP4, RAB30, RAB8B, RAE1, RALB, RANBP2, RANBP3, RB1CC1, RBCK1, RBM12, RBM23, RBM38, RELA, RGCC, RGS19, RHOT1, RHOT2, RNASEH2B, RNF125, RNF181, RNF25, RNF4, RNMT, RPS27L, RPS6KA1, RRAS, RRN3, RSAD2, RYK, S100A11, S1PR1, SAMD3, SAMD9L, SAMHD1, SAMSN1, SART3, SC5D, SDCBP, SDF2L1, SEC11A, SEC14L2, SECISBP2L, SERINC5, SERPINB1, SERPINB6, SESN1, SETD1B, SFXN1, SGSM2, SGTB, SHISA5, SIGMAR1, SIK3, SKA2, SKI, SLA, SLAMF6, SLAMF7, SLC25A20, SLC35B2, SMAD7, SMPD4, SMS, SNRNP70, SP100, SP110, SP140, SPATS2L, SPCS2, SPOCK2, SPON2, SPPL2B, SPTLC2, SQOR, SQSTM1, SSBP1, STARD3NL, STAT1, STAT3, STOML2, STRADB, SUPV3L1, SYAP1, TALDO1, TBC1D10A, TBC1D15, TBCA, TCP11L2, TFDP1, TFIP11, TGFBR2, TGIF1, TGIF2, THRA, THRAP3, TIGIT, TLE3, TLE4, TMEM126B, TMEM245, TMEM259, TMSB4X, TNFSF10, TNIK, TOM1, TOR2A, TOR3A, TP53BP2, TPM3, TPST2, TRADD, TRAFD1, TREX1, TRIM25, TRIM69, TSHZ1, TUBA4A, TXN, TYMP, UBE2L3, UBE2L6, UPF1, UQCRC1, USB1, USP11, USP18, USP3, USP36, VASP, VIRMA, WARS1, WDR20, WDR33, WDR48, WDR74, XAB2, XAF1, XPOT, YARS1, YIPF1, YPEL3, YTHDF1, ZBP1, ZBTB18, ZBTB7A, ZNF274, ZNF3, ZNF331, ZNF362, ZNF506, ZNF644, ZSCAN18, ZSCAN25

Column: pone.0141171.s004.xls-DAVID_analysis-Supplemental_DAVID_results_52_Kegg_and_Interpro_terms_indexed_as_in_Figure_6
Caption: Factor (6) motifs. The genes related to each term are listed in the supplement (**S2 Table**)  This file includes lists of ENSG IDs for all CUFFDIFF comparisons yielding greater than 1.5x mRNA expression changes and the David Analysis of Kegg pathway and Interpro domain terms for the refined SLE versus control comparison.(XLS)  Click here for additional data file
Genes (455): AAK1, AARS1, ACAA2, ACADM, ACAT1, ACIN1, ACP5, ACSL5, ACSS1, ACTN4, ADA, AHCY, AHCYL1, AIFM1, AK2, AKR1A1, ALDH9A1, ALDOA, ALG1, ALG8, AP1S1, AP1S2, ARF3, ARFRP1, ARL1, ARL2, ARL5A, ASAH1, ATIC, ATP5F1C, ATP5F1E, ATP5MC1, ATP5MC2, ATP5MC3, ATP5PB, ATP5PD, ATP5PF, ATP6V0B, ATP6V0D1, ATP6V0E1, ATP6V0E2, ATP6V1D, ATP6V1F, BACH2, BCAS2, BCR, BID, BIRC3, BLVRA, BMAL1, BPTF, BRD1, BTN3A2, CALM3, CALR, CAMK2D, CAMK4, CANX, CAPN1, CASK, CBR1, CCNH, CCNL1, CCNL2, CCNT1, CCNT2, CCR4, CCR7, CD244, CD28, CD38, CD63, CD68, CD74, CD79B, CD8A, CD8B, CDK12, CDK16, CDK17, CDKN1A, CDKN1B, CELF1, CHD1, CHD2, CHD3, CHP1, CLIC3, CLK1, CLK3, CLK4, COX5A, COX6A1, COX7A2L, COX8A, CREBBP, CREBZF, CREM, CRNKL1, CRY2, CSF1R, CSNK1D, CTSC, CTSD, CTSG, CTSH, CTSS, CTSW, CTSZ, CYC1, DAD1, DARS1, DBF4, DDIT3, DDX17, DDX24, DDX3X, DDX47, DDX56, DDX6, DECR1, DERA, DGKA, DHRS4, DHRS7, DHX36, DHX38, DHX8, DNAJC10, DNASE2, DPM2, DUSP5, DYRK1A, ECHS1, ECI2, EFHD2, EFTUD2, EIF2AK3, EIF2S1, ELMO1, ELOA, ENO1, ENO3, EPRS1, ERCC3, FARSA, FARSB, FBXL3, FBXO11, FBXO3, FBXO33, FBXO34, FCER1A, FCER1G, FCGR3A, FCGR3B, FCRL3, FH, FOSL2, FZR1, G3BP2, GADD45A, GADD45B, GALM, GANAB, GAPDH, GART, GGCT, GLRX, GLYR1, GMPR2, GNPTAB, GNS, GPI, GRHPR, GSR, GSTO1, GSTP1, GZMB, HADH, HADHB, HCST, HEXB, HIPK1, HLA-C, HLA-DQA1, HLA-DRB1, HLA-DRB5, HNRNPH1, HPRT1, HSD17B12, HSD17B4, HSPA8, HTATIP2, IARS1, IARS2, ICAM2, ICOS, IDH2, IFI30, IFNGR2, IMPDH1, IMPDH2, ING3, IRS2, ITPA, ITPKB, JADE1, JMJD1C, JMJD6, JUN, JUND, KAT6A, KDM2A, KDM3A, KDM3B, KDM6A, KLRD1, KLRK1, KMT2E, LAG3, LAMP2, LAMP3, LAP3, LARS1, LIMK2, LIPA, LPCAT1, M6PR, MAFK, MAN1A1, MAP2K1, MAP2K7, MAP3K1, MAP3K14, MAP4K4, MAPK1, MAPK8IP3, MCM3, MCM4, MCM5, MDH1, ME2, MEF2D, MGAT1, MGST3, MTHFD1, MYL12A, MYL6, MYL6B, NABP2, NDUFA2, NDUFA8, NDUFB1, NDUFB10, NDUFB2, NDUFB3, NDUFB5, NDUFB6, NDUFS6, NDUFS7, NFE2L2, NFKB1, NME1-NME2, NMRAL1, NNT, NR1D1, NR3C1, NR4A1, NR4A2, NT5C3A, NUCB1, NUCB2, NUDT2, NUDT5, NXF1, OGDH, P4HB, PAICS, PAN3, PAPSS1, PASK, PCK2, PCNA, PDE6D, PDHA1, PDIA4, PDIA6, PEF1, PER1, PFKP, PGAM1, PGD, PGLS, PHF12, PHF3, PIK3CA, PIK3CD, PIK3R1, PIK3R5, PIM3, PKM, PLA2G6, PLCG1, PLK3, PNP, POLD2, POLD4, POLR2E, POLR2F, POLR2G, POLR2L, PPA1, PPA2, PPARD, PPT1, PRDX1, PRDX3, PRDX4, PRDX5, PRF1, PRKCQ, PRP4K, PRPF38B, PRPS2, PRUNE1, PSAP, PSMA2, PSMA4, PSMA5, PSMA6, PSMA7, PSMB10, PSMB6, PSMC4, PSMC5, PSMD1, PSMD13, PSMD14, PSMD2, PSMD4, PSMD8, PSME1, PSME2, PYCR2, QDPR, RAB10, RAB11A, RAB27A, RAB29, RAB37, RAB4B, RAB5B, RAC2, RALB, RBM25, RBM38, RBM39, RBM5, RDH11, RELA, RFC4, RFXANK, RHOA, RHOB, RHOC, RHOT1, RNASEH2B, RNASEH2C, RORA, RPA1, RPA2, RPA3, RPN1, RPN2, RRAS, RRM2, RSF1, S100A11, S100A4, S100A6, S100A8, S100A9, S100B, SAE1, SART3, SCAF8, SCP2, SDHC, SDHD, SEM1, SETD1B, SFPQ, SH3BGRL, SH3BGRL3, SIK1, SIRPG, SLAMF6, SLAMF7, SMAD4, SMNDC1, SMS, SNRK, SPEN, SRI, SRM, SRSF11, SRSF2, SRSF6, SRSF7, SSBP1, ST6GAL1, STAT1, STAT2, STK4, STT3A, SUCLG1, SUPV3L1, TALDO1, TAPBPL, TARS1, TCERG1, TCF20, TESC, TGFBR2, THRA, TIAM1, TIGIT, TLK2, TMX1, TNFRSF10B, TNFSF10, TNIK, TPP1, TXN, TXN2, TXNDC12, TXNDC15, TXNDC17, TXNL1, TYROBP, UBA3, UHRF2, UQCR10, UQCRC1, UQCRH, UQCRQ, VAT1, VSIR, WARS1, XAB2, YARS1, YWHAG, ZBTB17, ZNF274

Column: pone.0141171.s004.xls-DAVID_analysis-Unnamed_3; pone.0141171.s004.xls-DAVID_analysis-Unnamed_27; pone.0141171.s004.xls-DAVID_analysis-Unnamed_55; pone.0141171.s004.xls-DAVID_analysis-Unnamed_220
Genes (454): AAK1, AARS1, ACAA2, ACADM, ACAT1, ACIN1, ACP5, ACSL5, ACSS1, ACTN4, ADA, AHCY, AHCYL1, AIFM1, AK2, AKR1A1, ALDH9A1, ALDOA, ALG1, ALG8, AP1S1, AP1S2, ARF3, ARFRP1, ARL1, ARL2, ARL5A, ASAH1, ATIC, ATP5F1C, ATP5F1E, ATP5MC1, ATP5MC2, ATP5MC3, ATP5PB, ATP5PD, ATP5PF, ATP6V0B, ATP6V0D1, ATP6V0E1, ATP6V0E2, ATP6V1D, ATP6V1F, BACH2, BCAS2, BID, BIRC3, BLVRA, BMAL1, BPTF, BRD1, BTN3A2, CALM3, CALR, CAMK2D, CAMK4, CANX, CAPN1, CASK, CBR1, CCNH, CCNL1, CCNL2, CCNT1, CCNT2, CCR4, CCR7, CD244, CD28, CD38, CD63, CD68, CD74, CD79B, CD8A, CD8B, CDK12, CDK16, CDK17, CDKN1A, CDKN1B, CELF1, CHD1, CHD2, CHD3, CHP1, CLIC3, CLK1, CLK3, CLK4, COX5A, COX6A1, COX7A2L, COX8A, CREBBP, CREBZF, CREM, CRNKL1, CRY2, CSF1R, CSNK1D, CTSC, CTSD, CTSG, CTSH, CTSS, CTSW, CTSZ, CYC1, DAD1, DARS1, DBF4, DDIT3, DDX17, DDX24, DDX3X, DDX47, DDX56, DDX6, DECR1, DERA, DGKA, DHRS4, DHRS7, DHX36, DHX38, DHX8, DNAJC10, DNASE2, DPM2, DUSP5, DYRK1A, ECHS1, ECI2, EFHD2, EFTUD2, EIF2AK3, EIF2S1, ELMO1, ELOA, ENO1, ENO3, EPRS1, ERCC3, FARSA, FARSB, FBXL3, FBXO11, FBXO3, FBXO33, FBXO34, FCER1A, FCER1G, FCGR3A, FCGR3B, FCRL3, FH, FOSL2, FZR1, G3BP2, GADD45A, GADD45B, GALM, GANAB, GAPDH, GART, GGCT, GLRX, GLYR1, GMPR2, GNPTAB, GNS, GPI, GRHPR, GSR, GSTO1, GSTP1, GZMB, HADH, HADHB, HCST, HEXB, HIPK1, HLA-C, HLA-DQA1, HLA-DRB1, HLA-DRB5, HNRNPH1, HPRT1, HSD17B12, HSD17B4, HSPA8, HTATIP2, IARS1, IARS2, ICAM2, ICOS, IDH2, IFI30, IFNGR2, IMPDH1, IMPDH2, ING3, IRS2, ITPA, ITPKB, JADE1, JMJD1C, JMJD6, JUN, JUND, KAT6A, KDM2A, KDM3A, KDM3B, KDM6A, KLRD1, KLRK1, KMT2E, LAG3, LAMP2, LAMP3, LAP3, LARS1, LIMK2, LIPA, LPCAT1, M6PR, MAFK, MAN1A1, MAP2K1, MAP2K7, MAP3K1, MAP3K14, MAP4K4, MAPK1, MAPK8IP3, MCM3, MCM4, MCM5, MDH1, ME2, MEF2D, MGAT1, MGST3, MTHFD1, MYL12A, MYL6, MYL6B, NABP2, NDUFA2, NDUFA8, NDUFB1, NDUFB10, NDUFB2, NDUFB3, NDUFB5, NDUFB6, NDUFS6, NDUFS7, NFE2L2, NFKB1, NME2, NMRAL1, NNT, NR1D1, NR3C1, NR4A1, NR4A2, NT5C3A, NUCB1, NUCB2, NUDT2, NUDT5, NXF1, OGDH, P4HB, PAICS, PAN3, PAPSS1, PASK, PCK2, PCNA, PDE6D, PDHA1, PDIA4, PDIA6, PEF1, PER1, PFKP, PGAM1, PGD, PGLS, PHF12, PHF3, PIK3CA, PIK3CD, PIK3R1, PIK3R5, PIM3, PKM, PLA2G6, PLCG1, PLK3, PNP, POLD2, POLD4, POLR2E, POLR2F, POLR2G, POLR2L, PPA1, PPA2, PPARD, PPT1, PRDX1, PRDX3, PRDX4, PRDX5, PRF1, PRKCQ, PRP4K, PRPF38B, PRPS2, PRUNE1, PSAP, PSMA2, PSMA4, PSMA5, PSMA6, PSMA7, PSMB10, PSMB3, PSMB6, PSMC4, PSMC5, PSMD1, PSMD13, PSMD14, PSMD2, PSMD4, PSMD8, PSME1, PSME2, PYCR2, QDPR, RAB10, RAB11A, RAB27A, RAB29, RAB37, RAB4B, RAB5B, RAC2, RALB, RBM25, RBM38, RBM39, RBM5, RDH11, RELA, RFC4, RFXANK, RHOA, RHOB, RHOC, RHOT1, RNASEH2B, RNASEH2C, RORA, RPA1, RPA2, RPA3, RPN1, RPN2, RRAS, RRM2, RSF1, S100A11, S100A4, S100A6, S100A8, S100A9, S100B, SAE1, SART3, SCAF8, SCP2, SDHC, SDHD, SETD1B, SFPQ, SH3BGRL, SH3BGRL3, SIK1, SIRPG, SLAMF6, SLAMF7, SMAD4, SMNDC1, SMS, SNRK, SPEN, SRI, SRM, SRSF11, SRSF2, SRSF6, SRSF7, SSBP1, ST6GAL1, STAT1, STAT2, STK4, STT3A, SUCLG1, SUPV3L1, TALDO1, TAPBPL, TARS1, TCERG1, TCF20, TESC, TGFBR2, THRA, TIAM1, TIGIT, TLK2, TMX1, TNFRSF10B, TNFSF10, TNIK, TPP1, TXN, TXN2, TXNDC12, TXNDC15, TXNDC17, TXNL1, TYROBP, UBA3, UHRF2, UQCR10, UQCRC1, UQCRH, UQCRQ, VAT1, VSIR, WARS1, XAB2, YARS1, YWHAG, ZBTB17, ZNF274

Column: pone.0141171.s004.xls-DAVID_analysis-Unnamed_7; pone.0141171.s004.xls-DAVID_analysis-Unnamed_26
Genes (454): AAK1, AARS1, ACAA2, ACADM, ACAT1, ACIN1, ACP5, ACSL5, ACSS1, ACTN4, ADA, AHCY, AHCYL1, AIFM1, AK2, AKR1A1, ALDH9A1, ALDOA, ALG1, ALG8, AP1S1, AP1S2, ARF3, ARFRP1, ARL1, ARL2, ARL5A, ASAH1, ATIC, ATP5F1C, ATP5F1E, ATP5MC1, ATP5MC2, ATP5MC3, ATP5PB, ATP5PD, ATP5PF, ATP6V0B, ATP6V0D1, ATP6V0E1, ATP6V0E2, ATP6V1D, ATP6V1F, BACH2, BCAS2, BID, BIRC3, BLVRA, BMAL1, BPTF, BRD1, BTN3A2, CALM3, CALR, CAMK2D, CAMK4, CANX, CAPN1, CASK, CBR1, CCNH, CCNL1, CCNL2, CCNT1, CCNT2, CCR4, CCR7, CD244, CD28, CD38, CD63, CD68, CD74, CD79B, CD8A, CD8B, CDK12, CDK16, CDK17, CDKN1A, CDKN1B, CELF1, CHD1, CHD2, CHD3, CHP1, CLIC3, CLK1, CLK3, CLK4, COX5A, COX6A1, COX7A2L, COX8A, CREBBP, CREBZF, CREM, CRNKL1, CRY2, CSF1R, CSNK1D, CTSC, CTSD, CTSG, CTSH, CTSS, CTSW, CTSZ, CYC1, DAD1, DARS1, DBF4, DDIT3, DDX17, DDX24, DDX3X, DDX47, DDX56, DDX6, DECR1, DERA, DGKA, DHRS4, DHRS7, DHX36, DHX38, DHX8, DNAJC10, DNASE2, DPM2, DUSP5, DYRK1A, ECHS1, ECI2, EFHD2, EFTUD2, EIF2AK3, EIF2S1, ELMO1, ELOA, ENO1, ENO3, EPRS1, ERCC3, FARSA, FARSB, FBXL3, FBXO11, FBXO3, FBXO33, FBXO34, FCER1A, FCER1G, FCGR3A, FCGR3B, FCRL3, FH, FOSL2, FZR1, G3BP2, GADD45A, GADD45B, GALM, GANAB, GAPDH, GART, GGCT, GLRX, GLYR1, GMPR2, GNPTAB, GNS, GPI, GRHPR, GSR, GSTO1, GSTP1, GZMB, HADH, HADHB, HCST, HEXB, HIPK1, HLA-C, HLA-DQA1, HLA-DRB1, HLA-DRB5, HNRNPH1, HPRT1, HSD17B12, HSD17B4, HSPA8, HTATIP2, IARS1, IARS2, ICAM2, ICOS, IDH2, IFI30, IFNGR2, IMPDH1, IMPDH2, ING3, IRS2, ITPA, ITPKB, JADE1, JMJD1C, JMJD6, JUN, JUND, KAT6A, KDM2A, KDM3A, KDM3B, KDM6A, KLRD1, KLRK1, KMT2E, LAG3, LAMP2, LAMP3, LAP3, LARS1, LIMK2, LIPA, LPCAT1, M6PR, MAFK, MAN1A1, MAP2K1, MAP2K7, MAP3K1, MAP3K14, MAP4K4, MAPK1, MAPK8IP3, MCM3, MCM4, MCM5, MDH1, ME2, MEF2D, MGAT1, MGST3, MTHFD1, MYL12A, MYL6, MYL6B, NABP2, NDUFA2, NDUFA8, NDUFB1, NDUFB10, NDUFB2, NDUFB3, NDUFB5, NDUFB6, NDUFS6, NDUFS7, NFE2L2, NFKB1, NME1-NME2, NMRAL1, NNT, NR1D1, NR3C1, NR4A1, NR4A2, NT5C3A, NUCB1, NUCB2, NUDT2, NUDT5, NXF1, OGDH, P4HB, PAICS, PAN3, PAPSS1, PASK, PCK2, PCNA, PDE6D, PDHA1, PDIA4, PDIA6, PEF1, PER1, PFKP, PGAM1, PGD, PGLS, PHF12, PHF3, PIK3CA, PIK3CD, PIK3R1, PIK3R5, PIM3, PKM, PLA2G6, PLCG1, PLK3, PNP, POLD2, POLD4, POLR2E, POLR2F, POLR2G, POLR2L, PPA1, PPA2, PPARD, PPT1, PRDX1, PRDX3, PRDX4, PRDX5, PRF1, PRKCQ, PRP4K, PRPF38B, PRPS2, PRUNE1, PSAP, PSMA2, PSMA4, PSMA5, PSMA6, PSMA7, PSMB10, PSMB6, PSMC4, PSMC5, PSMD1, PSMD13, PSMD14, PSMD2, PSMD4, PSMD8, PSME1, PSME2, PYCR2, QDPR, RAB10, RAB11A, RAB27A, RAB29, RAB37, RAB4B, RAB5B, RAC2, RALB, RBM25, RBM38, RBM39, RBM5, RDH11, RELA, RFC4, RFXANK, RHOA, RHOB, RHOC, RHOT1, RNASEH2B, RNASEH2C, RORA, RPA1, RPA2, RPA3, RPN1, RPN2, RRAS, RRM2, RSF1, S100A11, S100A4, S100A6, S100A8, S100A9, S100B, SAE1, SART3, SCAF8, SCP2, SDHC, SDHD, SEM1, SETD1B, SFPQ, SH3BGRL, SH3BGRL3, SIK1, SIRPG, SLAMF6, SLAMF7, SMAD4, SMNDC1, SMS, SNRK, SPEN, SRI, SRM, SRSF11, SRSF2, SRSF6, SRSF7, SSBP1, ST6GAL1, STAT1, STAT2, STK4, STT3A, SUCLG1, SUPV3L1, TALDO1, TAPBPL, TARS1, TCERG1, TCF20, TESC, TGFBR2, THRA, TIAM1, TIGIT, TLK2, TMX1, TNFRSF10B, TNFSF10, TNIK, TPP1, TXN, TXN2, TXNDC12, TXNDC15, TXNDC17, TXNL1, TYROBP, UBA3, UHRF2, UQCR10, UQCRC1, UQCRH, UQCRQ, VAT1, VSIR, WARS1, XAB2, YARS1, YWHAG, ZBTB17, ZNF274

Column: pone.0141171.s004.xls-Genes_Down_mRNA-Unnamed_1
Genes (392): ABCA7, ABCF3, ABCG1, ABHD17B, ACIN1, ADPRS, AFF4, AHCTF1, AKAP8, ANAPC2, ANKRD12, ANKRD13D, AP1G1, ARFGAP1, ARHGEF18, ARHGEF7, ARID4B, ARID5A, ARIH1, ARRDC2, ATG16L1, ATG4D, ATG9A, ATP13A1, ATP2B1, ATXN1L, ATXN7, BACH2, BCL3, BCL9L, BMAL1, BRD1, C1orf52, CARMIL2, CCNL1, CCNL2, CCNT1, CCR4, CCR7, CD28, CD5, CD83, CDK11A, CDK12, CDK16, CDKN1A, CELF1, CEMIP2, CHD1, CHD2, CHERP, CIRSR, CLASRP, CLC, CLK1, CLK4, CNOT6L, CNTRL, COG1, COG3, COQ8A, CORO7, CREBBP, CREM, CRNKL1, CRY2, CRYBG1, CSNK1D, CSRNP1, CTC1, CXCR3, DBF4, DCAF16, DCAF8, DCTN4, DCTN6, DDX56, DDX6, DGKA, DGKD, DHRS3, DHX36, DHX38, DHX8, DIS3L2, DMTF1, DPH1, DUS3L, DUSP5, DYNLT1, EDC4, EIF1B, EIF2AK3, EIF2B5, EIF5, EML4, ERCC5, ETF1, EZR, FAM177A1, FAM193B, FAM76B, FANCA, FASN, FBXL3, FBXO33, FBXO34, FCER1A, FHIP2B, FNBP4, FOSL2, FOXK1, FOXP1, FRAT1, FRYL, FTH1, FURIN, FZR1, G3BP2, GABARAPL1, GADD45A, GADD45B, GET4, GIGYF2, GMEB2, GOLGA8B, GPCPD1, GPR132, GPR18, GPR183, GSPT1, GTF3C1, HBP1, HDAC10, HECTD1, HIF1A, HIP1R, HLA-A, HLA-DQB1, HLA-F, HNRNPH1, HSPA13, HSPA9, ICOS, IDI1, IFNGR1, IFRD1, IKZF5, IL11RA, IP6K1, IQSEC1, IREB2, IRF2BP2, IRS2, JMJD1C, JMJD6, JOSD1, JUN, JUND, KANSL2, KDM2A, KDM3A, KDM3B, KDM6B, KHNYN, KLF16, KLHL24, KMT2D, KMT2E, LEPROTL1, LFNG, LIMK2, LMBR1L, LRIG1, LRRC37B, LUC7L, LYPD3, MAFK, MAN2C1, MAP2K7, MAPK8IP3, MAU2, MED13L, MED17, MEF2D, MEPCE, METRNL, METTL16, MIDEAS, MIDN, MTFP1, MTMR6, MUTYH, MXI1, MYO15B, NAA16, NAXD, NBEAL2, NDST2, NECAP1, NEMF, NFE2L2, NFKB2, NFKBIZ, NFRKB, NIPBL, NLRC5, NLRP1, NOL11, NR1H2, NR4A1, NR4A2, NUP153, NXF1, OGA, OGT, OSER1, PAG1, PAN3, PASK, PDE4B, PDE4D, PDP1, PER1, PFKFB3, PGGHG, PGRMC2, PHF12, PHF3, PHRF1, PIK3CA, PIK3CD, PIK3IP1, PIK3R1, PILRB, PIM3, PIP4P1, PKD1, PLA2G6, PLCD1, PLCG1, PLEKHA2, PLK3, PNPLA8, POLR3E, PPAN, PPP1CB, PPP1R16B, PRDM2, PRP4K, PRPF38B, PRPF39, PRRC2C, PTCD3, PTGER4, PTP4A1, PWP2, QRICH1, RAB11FIP4, RAB21, RAB30, RAB8B, RABGGTA, RANBP2, RASGRP2, RB1CC1, RBBP6, RBM25, RBM38, RBM39, RBM5, RELA, RERE, REXO1, RFC1, RGCC, RGS1, RGS2, RHOT2, RNF125, RNF166, RNF44, RNMT, RORA, RRN3, RSRC2, S1PR1, SAFB2, SAMSN1, SART3, SBNO2, SC5D, SCAF8, SDCBP, SEC14L2, SELENOK, SELENOO, SERINC5, SETD1B, SF1, SFI1, SFPQ, SFXN1, SGSM2, SGTB, SIK1, SIN3B, SLA, SLC12A6, SLC16A3, SLC20A1, SLC2A3, SLC5A6, SLC7A5, SLC8B1, SMAD4, SMAD7, SOCS1, SPEN, SPPL2B, SPTY2D1, SREBF1, SREK1, SRRM1, SRRM2, SRSF11, SRSF2, SRSF6, SRSF7, SUN1, SUPV3L1, SYAP1, TAMALIN, TBC1D10A, TCP11L2, TENT5C, TFIP11, TGIF1, TGIF2, THAP7, THRA, THRAP3, TIMM10B, TIPARP, TMEM259, TMEM63A, TNFAIP3, TNFRSF10B, TNFRSF25, TNIK, TNRC18, TOE1, TP53BP2, TPCN1, TRABD, TRAF1, TRAPPC14, TRMU, TUBA4A, TUBGCP6, TUT4, UHRF2, UPF1, USF1, USP11, USP20, USP3, USP36, VIRMA, VPS37B, WDR33, WDR48, WDR74, WHAMM, XAB2, YJU2B, YPEL5, ZBTB17, ZBTB18, ZBTB7A, ZC3H12A, ZC3H12D, ZFP36, ZFYVE27, ZMIZ2, ZNF274, ZNF276, ZNF3, ZNF331, ZNF395, ZSCAN18, ZSCAN25
